Source: Rummagene, which extracts columns of genes from supplementary tables. Genes are given as human symbols even where the study used another organism, and not in the table's order.

Genes (8): KCNQ1, KCNH2, TNNT2, MYH6, CACNA1C, KCND3, GAPDH, SCN5A
Column: kjpp-29-2-257.nxml-Table_2-Gene

Paper: PMC11842287
